Paper: PMC10949421
Gene lists read by software from the paper's tables and supplementary files (Rummagene). Names were converted to human gene symbols, whatever the organism studied; row order is not kept.

Column: jvi.01802-23.nxml-TABLE_1-Specificity
Genes (5): TMPRSS4 SLC12A1 CORIN TMPRSS2 ACE2

Column: jvi.01802-23.nxml-TABLE_2-Gene
Genes (5): GAPDH CTSL ACE2 CTSB ACE
